Paper: PMC8531844
Source: Rummagene, which extracts columns of genes from supplementary tables. Genes are given as human symbols even where the study used another organism, and not in the table's order.

Column: main.nxml--Unnamed_0
Caption: Mix (Promega, Mannheim, Germany) with specific primers (Sigma-Aldrich, Munich, Germany) (for primer sequences see **Table 3**)  Primers used for analysis of human gene expression by real-time PCRPOLR2AantisenseTBPeNOS (NOS3)NRF2HMOX1NQO1ICAM1CCL2VCAM1SELE
Genes (8): CCL2, HMOX1, ICAM1, NQO1, POLR2A, SELE, TBP, VCAM1
